Gene lists read by software from the paper's tables and supplementary files (Rummagene). Names were converted to human gene symbols, whatever the organism studied; row order is not kept.

Genes (8): PFKL, ENO1, PKM, GAPDH, PGK1, TPI1, ALDOA, PGAM2
Column: mmc1.pdf-3-Symbol

Paper: PMC12141081
